Paper: PMC3543790
Gene lists read by software from the paper's tables and supplementary files (Rummagene). Names were converted to human gene symbols, whatever the organism studied; row order is not kept.

Column: TSWJ2012-939584.nxml--Gene
Caption: regions which have been reported to associate with substance dependence for further investigation. In **Table 2**  Summary of the candidate genes identified by the gene-based and SNP-based methodsKIAA0040HAAONCK2SH3BP5MANBARELNCSMD1LRP5PKNOX2IFNGFAM38BPTPRMMAPK1
Genes (13): RELN, PTPRM, KIAA0040, CSMD1, HAAO, MANBA, PIEZO2, LRP5, SH3BP5, NCK2, PKNOX2, MAPK1, IFNG
